Source: Rummagene, which extracts columns of genes from supplementary tables. Genes are given as human symbols even where the study used another organism, and not in the table's order.

Genes (100): NRBP1, MOK, GRK3, BMPR2, PRKCB, CSNK1D, GSK3B, MAP2K5, SCYL2, MAST4, PRKACB, BRAF, FGFR1, ROR1, MAP4K3, SCYL1, TAOK3, MAP2K1, RPS6KB1, ALK, WNK1, STK32A, EEF2K, BAZ1A, TTN, UHMK1, STK25, CDK12, PRKG1, PRKAA1, HIPK2, MARK2, EIF2AK2, ERBB2, CILK1, EPHA7, SMG1, AKT2, ERBB3, DAPK2, WEE1, CAMKK2, CAMK2D, EIF2AK4, MAP4K5, RET, ABL1, STK17A, PDGFRA, STK24, VRK1, PTK7, ALPK1, TLK2, ULK4, PKN1, STK39, MAPK10, EGFR, NTRK2, MAST2, CDK6, FGFR2, TTBK2, CAMK1D, CSNK1E, PAN3, CDK14, MAP3K5, TYRO3, ATR, MAP4K4, SRPK2, PTK2, INSR, TAOK1, ABR, IGF1R, PRKCA, DCLK1, CSNK1A1, DYRK1A, PAK1, JAK1, BCR, SGK1, MAP3K14, FYN, MELK, SRC, SIK3, RIPK4, JAK2, TRIO, AKT3, MLKL, CDC42BPA, CDK19, TGFBR2, TRPM7
Column: bbae097.nxml-Table_1-Gene

Paper: PMC10944571
